Paper: PMC11781270
Source: Rummagene, which extracts columns of genes from supplementary tables. Genes are given as human symbols even where the study used another organism, and not in the table's order.

Column: NXG-2024-100072.nxml-Table-Gene
Genes (18): FERMT2, PSEN2, ADAM10, BIN1, CCDC6, LILRB2, TREM2, UNC5C, PSEN1, SHARPIN, GRN, IL34, UNC5CL, CLU, CR1, CD2AP, NCK2, APH1B
